Source: Rummagene, which extracts columns of genes from supplementary tables. Genes are given as human symbols even where the study used another organism, and not in the table's order.

Genes (7): MARCHF8, NEDD4, RNF182, STUB1, SYVN1, TRAF6, TTC3
Column: fncel-15-768655.nxml--E3_ligase
Caption: been observed with respect to certain E3 ligases in AD patients (Figure 2 and **Table 1**)  Summary of E3 ligases identified to have aberrant function(s) in AD, corresponding AD phenotypes, published ligands, and solved structuresNEDD4-1MARCH8RNF182ItchTRAF6TTC3Ube3ACHIPHRD1Parkin

Paper: PMC8637409
